Gene lists read by software from the paper's tables and supplementary files (Rummagene). Names were converted to human gene symbols, whatever the organism studied; row order is not kept.

Genes (20): ALKBH5, CDC45, COPS3, DGCR8, DRC3, FLII, GID4, KIF20B, LLGL1, PANK1, PI4KA, PLD6, PRPSAP2, SNAP29, SPECC1, SPECC1L, TBX1, TOP3A, UBB, ULK2
Column: Table3.docx-0-Genes
Caption: Click here for additional data file

Paper: PMC9204271
